Paper: PMC3117879
Source: Rummagene, which extracts columns of genes from supplementary tables. Genes are given as human symbols even where the study used another organism, and not in the table's order.

Column: pone.0021131.s006.xls-S1-Unnamed_1
Caption: Examples of merging broad phenotypes. (XLS)  Click here for additional data file
Genes (233): HLA-DPA1, GALR2, PECAM1, VEGFA, YWHAH, HTR2C, CYP2E1, KDM5D, KIR2DS5, CD40LG, GABRB3, RNASE3, CCKAR, GALR3, IL15, HMOX1, NCR3, PDYN, GABRA6, OGG1, PSMB9, EPHX1, HSPA2, NOS3, TLR9, APOE, IL18, IFNA1, GYPC, CCL2, ARHGAP45, HTR1B, AGTR2, FCGR2A, CCL5, HSD17B3, HTR1A, IFNGR1, DBH, IL4, SLC6A3, TAS2R16, MAOA, IFNAR1, TAS2R38, HLA-E, MIF, ESR1, ADH4, LTA, IL10, FCGR3A, COMT, DRD2, SLC11A1, ADH6, CTLA4, ICAM1, ABO, IL1R1, APOC3, HSPA1L, ADH7, KIR2DL3, NQO2, CXCL8, CHRM2, CNR1, KIR3DL2, ITGA4, HLA-DQA1, ESR2, HFE, CCR2, IFNG, ARSA, APOA1, SIGMAR1, KIR2DL4, GRIK3, CCL1, IL13, CHRNA4, ADH1B, HBB, GSTM3, ADH1A, FCGR3B, KIR2DL2, IL10RB, TRB, CD36, APOA4, SERPINE1, IL1RN, FAAH, CYP17A1, GSTT2, IL4R, HLA-C, IRF1, MT-ND3, IL12A, TPH2, CCKBR, TCN2, MGLL, CCK, TAP1, BDNF, HLA-B, ACE, VDR, DRD1, GRM8, GAL, STAT6, AGT, SLC6A4, ZNF699, IL6, HLA-DPB1, PENK, TGFB1, FYN, CRHR1, HTR2A, CYP2C8, BGLAP, NOS2, GABRG1, TLR4, GRM7, IL1A, ADRB2, FAS, ITGA2, CHRNB2, GAD2, OPRD1, CCL16, IFNB1, NPY, NTRK2, NQO1, SLC22A1, TNF, SLC6A2, ADH1C, TLR2, IL3, NFKBIL1, PTPRC, AGTR1, GABRA2, DRD3, ALDH2, CD14, GSTM1, CYP1B1, IFNGR2, IL1RAP, HTR7, PAFAH1B1, CAT, CR1, HLA-DRB5, MPO, DRD4, OPRM1, HLA-DRB1, SLC1A2, ADAM11, TYMS, CEL, TNFAIP1, RHCE, MT-ATP8, MTHFR, MTRR, ABCB1, ALDH1A1, IL2RB, PON1, KIR3DL1, OPRK1, POMC, TAP2, MBP, NOD2, HBA1, SLC18A2, TH, GABRA1, KIR2DS1, HTR5A, PRR4, HNMT, GRIN1, SNCA, GABRG2, TGFB2, ADRA2A, GABRB2, CXCR6, COL1A1, CCR5, ADD1, HLA-A, HLA-DQB1, KIR2DS3, GNB3, G6PD, HP, CXCL12, ADH5, SELE, GALR1, IL1B, UGT1A9, ALAD, TPH1, IL2, GABRG3, TPMT, MBL2, KIR2DL1, GABRB1, NUDT1, GSTA1, GRIN2B, CYP3A4, CYP3A5
